Paper: PMC6131249
Gene lists read by software from the paper's tables and supplementary files (Rummagene). Names were converted to human gene symbols, whatever the organism studied; row order is not kept.

Column: 41598_2018_Article_31999.nxml--Unnamed_0
Caption: identified have been reported to act in the immune system except for WARS (Table **1**)  The activated genes after influenza vaccination shared in both females and malesP ValueWARSSTAT1GBP5GBP1EPSTI1IFITM3
Genes (6): EPSTI1, GBP1, GBP5, IFITM3, STAT1, WARS1
